Source: Rummagene, which extracts columns of genes from supplementary tables. Genes are given as human symbols even where the study used another organism, and not in the table's order.

Genes (9): TP53, RAD17, MYC, CDKN2A, PTEN, EGFR, SOX2, ERBB2, RB1
Column: pbio.3000583.s006.xlsx-M-2F_sv_cnv-Table_M_Selected_Gene_Copy_Number_Variation_Data
Caption: comprising over 90% of the samples (Appendix C S2 File and Table E in **S2 Data**)  Tables for sample clustering case study.Thirteen supplementary tables accompanying S2 File appendices related to the sample clustering case study.(XLSX)  Click here for additional data file

Genes (92): PGAM4, NGRN, CREB3, PDCD6, CELF1, KCNAB2, PLAC8, ERBB2, HHEX, MANBAL, CD160, RASGRP2, FAM76B, RCSD1, PHF21A, PIKFYVE, CELF2, SETDB2, ELF3, ELF1, PRKCB, SRRM2, LYL1, ACAP1, ZC3HAV1, TTBK2, IKZF1, ATG16L2, WAS, DOCK8, BIN2, RGS18, P2RY8, TAOK3, TNFAIP1, PIK3CG, CSF3R, EDARADD, PPP1R12A, GAB3, RBM25, CARD8, ARID1A, ARID4A, DOCK2, BRD10, RNF24, PCF11, SEC31B, RBM33, SPN, FYRD1, NKTR, N4BP2L2, SPEN, ARHGEF6, UHRF2, ZNF169, TSSK4, C16orf54, GIT2, PARVG, TMEM71, MDM4, MYB, FLI1, APBB1IP, ZMYM6, NCKAP1L, DCLRE1C, CCDC18, NAA16, VAV1, FNBP4, SATB1, CDC14A, PLEK, NFE2, PIAS1, JARID2, CCDC88A, BTK, PPIAL4G, LCOR, ARHGAP15, ITGA4, SRRM1, RC3H1, P2RX1, RBBP6, KLHL6, FAM78A
Column: pbio.3000583.s007.xlsx-A-3A_No100-Unnamed_1
Caption: Tables for gene prioritization case study.Seventeen supplementary tables accompanying S3 File appendices related to the gene prioritization case study.(XLSX)  Click here for additional data file

Genes (96): FAM50A, ADRM1, HNF1A, PLCB3, S100A1, PSMC1, GNA15, ST6GAL1, CCDC137, GJB5, TINAGL1, SDC1, FEM1C, SNED1, DUOX1, TEDC1, HEY2, UTRN, EWSR1, EIF6, DNAJB9, MICALL1, NOC2L, MGRN1, EFHD2, PACSIN3, NCALD, ZNF750, CTNNBL1, RHBDL2, LYPLA2, BAX, EXOSC7, SEM1, BKGD, CCNE1, DUS2, HIPK2, NIPAL4, ELAPOR1, PIM1, SIRT7, ARHGAP23, DAZAP1, POLK, PPP2R5A, OSGEPL1, SAFB, EPHA2, EDARADD, SART1, SFN, ATAD3A, KLF5, GIPC1, BCL2L12, TAPT1, RRP9, NACA2, CHAF1A, PEDS1, SRC, LIN7B, PPP1R14B, JOSD2, RETREG1, FERMT1, REEP4, XBP1, MAD1L1, CASD1, MTA2, SH3BP1, BCL2, TEAD3, LYPD3, ZNF189, NUCB2, GLB1L, HOXA1, RANGAP1, AKR7A3, DUOXA1, IRF3, JPT1, HDGFL2, GJB6, ATAD3B, ANXA8, CISH, DDX27, COL7A1, ERGIC1, SNRPA1, ATF7, IQGAP2
Column: pbio.3000583.s007.xlsx-A-3A_No100-Unnamed_2
Caption: Tables for gene prioritization case study.Seventeen supplementary tables accompanying S3 File appendices related to the gene prioritization case study.(XLSX)  Click here for additional data file

Genes (95): NBPF10, CLSTN2, TTC39A, RABEP1, GREB1, TRPS1, P2RY1, CTSK, ITGBL1, BMP2, USP7, FZD5, SYCP2, IL1RAP, OTUD7B, IRX5, ACOT11, MB, CREB3L4, KCTD3, ODC1, N4BP3, ZNF638, CEP15, ACSL3, ANKS6, EFHD1, STRBP, MAGED2, GATA3, PBX1, CRABP2, RTN4RL1, CILP, MFAP5, PPP1R3G, LDLRAD3, PRKCA, ZNF552, XBP1, EFNB1, ANXA6, TBC1D9, PITPNM1, TBX3, ENPP1, CPNE2, SPDEF, LRRC15, PGAP4, TGFB3, EFHD2, PKIB, TPD52, COL10A1, TSPAN13, IRX3, OAT, MGP, UAP1, E2F4, ZMYND11, ZNF239, CRNKL1, SLC39A6, SEL1L3, ETS2, CHST2, FOXQ1, EPHA2, ESRRA, GGPS1, SYT7, GALNT12, KCNE3, FOXF1, HSD17B11, AZGP1, ELAPOR1, GOLGB1, TMT1B, SFRP2, MECOM, FAM135A, POSTN, B3GNT5, GFRA1, GLI3, ZNF766, UPP1, ADAM12, TFAP2A, STARD4, SERPINA3, PRLR
Column: pbio.3000583.s007.xlsx-A-3A_No100-Unnamed_3
Caption: Tables for gene prioritization case study.Seventeen supplementary tables accompanying S3 File appendices related to the gene prioritization case study.(XLSX)  Click here for additional data file

Genes (95): FAM3D, PPP1R1B, TMPRSS2, CLDN7, GUCY2C, FUT6, B3GNT3, CFTR, HOXB9, LDOC1, PLEK2, PIP5K1B, BCL2L15, POF1B, FOXA3, EFHD1, MYB, GIPC2, HOXA11, CENPV, BAIAP2L2, FUT4, EPCAM, GMDS, SH3RF2, PRR15L, CDX2, S100P, CDCA7, HNF1A, ATP10B, KLF5, FERMT1, ZNF512B, FUT3, USH1C, IL22RA1, PPARG, HNF4A, PDSS1, EPS8L3, CDH17, EPHB2, SLC12A2, CYP3A5, NOX1, CAPN5, FA2H, CCRL2, GPA33, VIL1, GATA6, HEPH, SMAGP, PKP2, PRR15, ADAP1, NOXO1, ATP2C2, NR1I2, CXCL3, CDX1, MST1R, BNIP5, PLS1, CEACAM5, AKR7A3, MUC13, PTPRH, CYP2S1, LIPH, RNF128, CCNI2, SLCO4A1, FAR2, PRSS3, CLRN3, FUT2, XK, F2RL1, FZD5, ERN2, GPR35, WDR91, LRATD1, AGMAT, TSPAN8, MYO7B, GPX2, MYO1A, HNF4G, SEMA4G, TMEM45B, MNX1, ACSL5
Column: pbio.3000583.s007.xlsx-A-3A_No100-Unnamed_4
Caption: Tables for gene prioritization case study.Seventeen supplementary tables accompanying S3 File appendices related to the gene prioritization case study.(XLSX)  Click here for additional data file

Genes (95): SPINT2, ZDHHC15, CLDN4, CDC50B, NPAS3, B3GAT1, MAGI2, DENND2A, ATP1B2, APC2, DPYSL2, NOVA1, SLC1A3, TUBA1A, PNMA2, CDH2, GPM6B, DSP, GRIA3, JAKMIP2, SCD5, NDRG4, RAB11FIP1, CEND1, ROM1, DCLK2, TMEM59L, NLGN3, TUBB2A, FEZ1, GRIK5, PDZD4, KRT8, ESRP2, RND2, DNAJC18, GPR37L1, CPT1C, QKI, SYT11, RGMA, LRRN3, GAP43, BCHE, FAIM2, BCAN, NACAD, CORO2B, LSAMP, PPP2R2B, TRIM9, JAM2, CLDN7, SV2A, BAALC, CERS1, NRCAM, JUP, PLP1, BRSK1, GPR162, GFAP, RFTN2, CLIP3, RNF112, BEND6, TCEAL7, FNDC4, RAB39B, PCDH9, MT3, APLP1, DNER, NAP1L3, AGT, FSD1, NCAM1, LRRC4B, KCNJ10, JAM3, C1orf116, SMARCD3, MAGED4B, MLC1, ANK2, SPINT1, TUBB2B, SLC1A2, REEP2, PTN, SLC25A18, DTNA, S100B, SLC35F1, KRT18
Column: pbio.3000583.s007.xlsx-A-3A_No100-Unnamed_5
Caption: Tables for gene prioritization case study.Seventeen supplementary tables accompanying S3 File appendices related to the gene prioritization case study.(XLSX)  Click here for additional data file

Genes (82): DUSP7, SOX15, CSTA, TRIM29, PKP1, S100A9, LYPD3, S1PR5, NACA2, RANGAP1, SPHK1, IL20RB, KIF4B, FSCN1, S100A2, KRT6A, MARK1, ULBP2, GJB3, EIF5AL1, SACK1B, KRT6B, SFN, S100A8, DENND2C, HR, HES2, JUP, KRT5, ITGB4, ADORA2B, SH3BP1, BAG3, DUOXA1, FRMD6, KRT17, SNAI2, BICD2, LAMB3, DSC3, ZNF750, FGFBP1, UBE2NL, BMAL2, COL7A1, TBC1D2, ANXA8, CALML3, GJB5, MCC, FERMT1, DGKA, SDC1, MICALL1, IRF6, TRIM7, WNT7B, GPC1, SACK1G, DSG3, PERP, HAS3, KRT16, EDARADD, ARHGAP23, DUOX1, DSP, VSNL1, FAT2, CDH3, PABPC3, SERPINB5, CSNK1A1L, ARHGEF4, H3-5, TNS4, TP63, GNA15, COL17A1, SH3RF2, KRT6C, IL1RN
Column: pbio.3000583.s007.xlsx-A-3A_No100-Unnamed_6
Caption: Tables for gene prioritization case study.Seventeen supplementary tables accompanying S3 File appendices related to the gene prioritization case study.(XLSX)  Click here for additional data file

Genes (97): FRAT2, INTS7, SLC16A4, MAF, ENPP3, STARD8, HNF1A, ALDH1A1, LRRK2, FZD4, INSR, RBPMS, PRKAA2, SLC6A12, BHMT2, FXYD2, GAL3ST1, SLC37A4, PPP1R3C, FAM149A, ZWILCH, CRYAB, GPX3, DMGDH, PKD2, PLA1A, ESM1, CDH6, CNDP2, TM4SF18, SLC4A4, HAAO, EPB41L4A, GALNT14, GNG11, WSCD1, UBE2T, SALL1, PLIN2, ARSL, GGCT, SQLE, ENPEP, GYPC, KDM1A, HYAL1, CUBN, EDA2R, PDZK1, ARHGAP6, RCBTB2, SMPDL3A, DYSF, FAM13A, SEMA5B, MITF, EDNRB, PTPRM, ANXA4, TMEM140, RASGRP3, GPR4, PLPP1, NRP1, ALPK2, CPQ, NRIP2, KL, CLEC18A, PALM2AKAP2, COL23A1, TMEM37, ERCC6L, FIRRM, CDC25A, FLT1, VCAM1, TNS1, CCNF, FAM167B, HMGA1, FASN, CETP, ARHGAP24, LRR1, EXOC3L2, DAB2, POC1A, CLTRN, SLCO4C1, PECAM1, ANGPTL4, SLC3A1, RBP5, CDH16, SMARCD2, GALNT6
Column: pbio.3000583.s007.xlsx-A-3A_No100-Unnamed_7
Caption: Tables for gene prioritization case study.Seventeen supplementary tables accompanying S3 File appendices related to the gene prioritization case study.(XLSX)  Click here for additional data file

Genes (95): CLDN23, TMC5, CCL13, CGN, CCNJL, GCNT2, STEAP4, CITED4, VAV3, CAPN2, NAPSA, ESYT3, CRYAB, FBP1, DNAH2, OSMR, ABCC3, SFTPA2, PON3, MUC1, C16orf89, TBX4, RAB27A, MSX1, LMO3, TGM2, ATP11A, RNF145, MARCO, LMO7, KRT7, SOAT1, CLIC6, KDM4B, BAIAP2L1, LAMP3, LONRF3, ST3GAL5, XKRX, RHOBTB2, TFPI, MBIP, FAM20A, ERRFI1, RPS6KA2, SLFN13, HOPX, USP44, CD55, HEY2, ACSL5, PAX6, SEL1L3, GPRC5A, SACK1A, TCIM, LYN, TMEM125, TDRKH, TMEM163, LDLRAD3, TRPS1, GALNT12, COL4A4, CADPS2, C4BPA, CXCL17, ALDH3B1, EPHX3, PLS3, TSPAN13, TMEM45B, RNASE1, SMPDL3B, TREM1, PLS1, B3GNT7, KCNQ3, TMEM92, MALL, LRRC20, EPCAM, FJX1, CTSE, KCNS3, LIPH, MLPH, CELSR2, VSTM2L, LAMB3, ICAM1, TMPRSS2, CEACAM6, MRC1, C1orf116
Column: pbio.3000583.s007.xlsx-A-3A_No100-Unnamed_8
Caption: Tables for gene prioritization case study.Seventeen supplementary tables accompanying S3 File appendices related to the gene prioritization case study.(XLSX)  Click here for additional data file

Genes (97): ZNF69, TRIM29, PLS3, MCM2, TTL, B3GNT5, SACK1D, AKR1C2, RAD51, FANCE, IRF6, TRIP13, DUOX1, CHRM3, CCNB2, ATP1B3, MMP12, CSTA, ERGIC1, ANXA8, XRCC6, NPL, SERPINB5, DSG3, KCTD6, MAPK13, RANBP1, RFC4, PSMD14, MARK1, SDC1, RNASEH1, POU2AF1, BAIAP2L1, DENND2C, SLC22A5, ESR1, TMEM63A, AP2M1, FRRS1, WNT7B, ECE2, PERP, RARA, CXXC5, KRT17, PSMD11, KRT5, IGF2BP3, LAMB3, KPNA4, GSTP1, FSCN1, AKR1C1, PARL, LAMP3, SNRPA1, WDR53, ZMAT1, MGRN1, FZD6, BMAL2, GJB5, DCUN1D5, KRT6A, S1PR5, SCPEP1, KLF5, TUBA1C, TP63, PEDS1, RAN, MARS1, FERMT1, SFN, TMF1, S100A1, KREMEN1, KCMF1, ACTL6A, GMPS, EGFL6, SGK1, DSC3, SOX17, RDH5, GPNMB, PSMD2, FBXO45, S100A2, F11R, AFF3, PKP1, CDC45, HAS3, KRT15, SLC2A1
Column: pbio.3000583.s007.xlsx-A-3A_No100-Unnamed_9
Caption: Tables for gene prioritization case study.Seventeen supplementary tables accompanying S3 File appendices related to the gene prioritization case study.(XLSX)  Click here for additional data file

Genes (77): CHRAC1, ELK1, MSLN, RPL9, CTXN1, NBPF9, WFDC2, NUAK2, MED25, KLHL14, EDARADD, ATF1, HNRNPA1L2, HDAC7, HMGA1, PSMC1, ZNG1C, SNRNP27, C2orf15, PTMA, PPIA, FAM133B, RBM4B, LYST, PRKCI, LRRN2, IER5L, ARMCX2, AGAP5, UBC, SRGAP3, RPL7, HDGF, RGPD4, ZNF503, RPL36A, PCNP, NBPF10, PTGS1, RGPD3, GPRC5B, BCAS4, C1D, PGAM4, RPL18A, KLK7, NBPF15, BCAM, MIX23, SOX17, E2F5, WT1, H3-5, TMEM69, RPL39, GCSH, KCNK15, ZCRB1, ATP2B4, RGPD1, CCDC8, MEIS1, THAP10, VOPP1, ZMYM3, CRIPT, CCDC73, RPL17, CLEC2D, RBM38, RBM14, NBPF14, SSBP3, TAF1L, CLDN3, PAX8, DDX19B
Column: pbio.3000583.s007.xlsx-A-3A_No100-Unnamed_10
Caption: Tables for gene prioritization case study.Seventeen supplementary tables accompanying S3 File appendices related to the gene prioritization case study.(XLSX)  Click here for additional data file

Genes (94): USH1C, LRATD1, CFTR, NR1I2, CLDN7, KLF5, PPP1R1B, SLCO4A1, EPHB2, IYD, CXCL3, SMAGP, VIL1, LGALS3, CDX2, HNF1A, PRSS3, CEACAM1, LAD1, EPCAM, AGMAT, AXIN2, SPIRE2, FUT2, ELF3, ERN2, FAM3D, FERMT1, POF1B, MEP1A, MUC13, RNF128, TMEM45B, FA2H, XK, GATA6, PIP5K1B, BCL2L15, GUCY2C, CCNI2, FGFR4, EPS8L3, PPP1R14D, PLEKHG6, MST1R, PRR15L, CENPV, PLEK2, NOX1, GPA33, MYO7B, BNIP5, ADAP1, MPST, GIPC2, SH3RF2, ATP10B, PLS1, ACSL5, FOXA3, CDX1, ZNF703, CAPN5, PDSS1, CDCA7, SLC39A6, GPR35, PKP2, WDR91, FUT4, ETV4, TSPAN8, B3GNT3, PTPRH, CDH17, FUT3, GPX2, RNF43, MYO1A, TMPRSS2, CYP2S1, ATP2C2, TMPRSS4, CLDN3, PRR15, PPARG, HOXB9, BAIAP2L2, HNF4A, CEACAM5, SH2D3A, IL22RA1, HEPH, RNF144B
Column: pbio.3000583.s007.xlsx-A-3A_No100-Unnamed_11
Caption: Tables for gene prioritization case study.Seventeen supplementary tables accompanying S3 File appendices related to the gene prioritization case study.(XLSX)  Click here for additional data file

Genes (91): CAPS, TAOK3, RHPN1, HOXB8, CALCOCO2, MDK, LYST, ASRGL1, PRR15, SLC75A1, PAX8, SPHK2, SPRY3, TM7SF2, SIRT6, CALHM5, SLC5A10, PBX3, ESR1, BBLN, ABLIM3, UCP2, NR3C1, SALL1, RFXANK, STXBP6, GCSH, C2orf15, PLEKHH1, PATZ1, FZD2, SMPDL3B, C1orf159, ANO6, NEDD4, DBN1, BCL9, MARCKSL1, TEDC2, SBDS, FZD3, CAP1, CC2D1A, ZNF503, MED25, FAM171A1, KLHL14, MAP2K6, TMEM115, MECOM, MSX1, SNRPA, LZTS2, SNAPC4, TMEM132A, ANKRD44, AMIGO3, STK36, TLE1, MEX3A, DLX5, WFDC2, RGL3, S1PR2, ACBD7, ZNF205, SLC25A10, ARVCF, FGF18, AKAP19, FAM86B1, PTPN1, ORC6, RAVER1, QPCTL, PTOV1, TEAD2, PTMA, GARIN2, SRGAP3, DACT2, RNF208, SBK1, THAP3, REC8, RHBDD3, SSBP3, FAM171A2, SOX17, COPS7B, LYPLA2
Column: pbio.3000583.s007.xlsx-A-3A_No100-Unnamed_12
Caption: Tables for gene prioritization case study.Seventeen supplementary tables accompanying S3 File appendices related to the gene prioritization case study.(XLSX)  Click here for additional data file

Genes (97): AKAP13, PDGFA, ARHGEF6, DDX3Y, ZNF169, SETDB2, TNFAIP1, KRAS, MDM4, EWSR1, ARHGAP15, PRKCB, TCEAL4, RB1, RPS6KA5, MORF4L1, RC3H1, ETS1, RCOR3, WLS, ARID1A, EVI2B, FLI1, LYN, JARID2, TRAPPC14, DCLRE1C, NCF4, BIN2, POLD2, DOCK2, KCTD13, LCOR, TSSK4, EDARADD, PHF21A, HDAC2, CD53, RASGRP2, NFKB1, CHD3, NIN, FMNL1, ATG16L2, FLCN, ITGA4, APOLD1, SIN3A, CARD8, CCNL1, BTK, KCTD10, CELF2, CD160, RPS6KA4, ELF1, GMFG, RCSD1, PDAP1, PIAS1, GAB3, IKZF1, SPN, ELF3, ARID4A, KNDC1, SATB1, MANBAL, DOCK11, EMB, HDAC1, SMARCB1, ERBB2, ARMH3, NRAS, PDGFB, EP300, USP34, FYRD1, RBM28, RAC2, P2RY8, HHEX, PGAM4, NKTR, P2RX1, GAPT, KCNAB2, ETV1, VAV1, ZC3HAV1, EPHA4, RAPGEF5, CORO1A, PIK3CG, PDGFRB, NFE2
Column: pbio.3000583.s007.xlsx-B-3A_HI100-Unnamed_1
Caption: Tables for gene prioritization case study.Seventeen supplementary tables accompanying S3 File appendices related to the gene prioritization case study.(XLSX)  Click here for additional data file

Genes (96): BAX, KLF5, EXOSC7, NHERF1, MAD2L1, GLB1L2, RETREG1, SMC1A, GNA11, SBF1, YWHAG, CFTR, ZGPAT, FAM50A, HIPK2, GIPC1, ADRM1, HNRNPD, SEM1, UBXN6, SFN, EVPL, S100A1, GOT1, TAT, GJB2, MAD1L1, RAB1A, EDARADD, MTA2, PIM1, GTPBP2, LTF, SLC25A37, CA2, JPT1, IQGAP2, DDX27, RPS10, SNRPA1, HNF1A, POLK, RANGAP1, ECHS1, GOT2, MICALL1, COL17A1, TAPT1, ATAD3A, LYPLA2, RBM5, DAZAP1, GLB1, SLC4A8, ATAD3B, EGR1, CXCR1, CREBBP, SF3A2, BKGD, LYPD3, FYCO1, ELAPOR1, ANXA8, NT5DC2, SDC1, GNA15, YWHAB, FAM131C, CRNKL1, GSS, AZGP1, XBP1, CCNE1, FOXA1, RGS2, SAFB, NPEPPS, CCDC12, PLCB3, ZNF189, SSU72, HOXA7, GLB1L, GJB3, FAM174B, MEN1, CISH, NDC80, SART1, STARD10, MTM1, PSMC1, EIF6, TRIP13, GJB5
Column: pbio.3000583.s007.xlsx-B-3A_HI100-Unnamed_2
Caption: Tables for gene prioritization case study.Seventeen supplementary tables accompanying S3 File appendices related to the gene prioritization case study.(XLSX)  Click here for additional data file

Genes (96): FXYD3, IRX5, SYCP2, KCNE4, SFRP2, MAGED2, GLI3, WDSUB1, CRABP2, KCNQ1, TBC1D9, ADAMTSL2, GATA3, SLC15A2, MGP, ACOT11, UBR2, FZD5, ETS1, NKX3-1, FAM110B, HPN, KRT17, GFRA2, ANXA6, FAM174B, AFF3, SFMBT2, LDLRAD3, RABEP1, GFRA1, STARD10, KCTD3, VTN, INSR, STARD4, AZGP1, TMEM25, CYB5A, NPNT, KCNE3, ZNF239, SERPINA3, RET, MLF1, IRX3, NAT1, ETS2, FOXA1, PIGN, ELAPOR1, GATAD2A, MRTFB, UBR1, SPDEF, WBP2, STARD13, EIF3H, SUSD2, GOLGB1, RPS10, ENPP1, USP7, FOXQ1, GATAD1, GRAMD4, LRRC15, TTC39A, SAMD12, FOXF2, PMP22, PIGO, RASA1, GALNT12, COL1A2, ZNF552, ADNP, CILP, FOXF1, TSPAN13, EFHD1, RIMKLB, UBQLN4, CREB3L4, TFAP2A, CA12, XBP1, ASPSCR1, SFMBT1, PRLR, RTN4RL1, LMNA, EXT1, GREB1, TRPS1, SLC39A6
Column: pbio.3000583.s007.xlsx-B-3A_HI100-Unnamed_3
Caption: Tables for gene prioritization case study.Seventeen supplementary tables accompanying S3 File appendices related to the gene prioritization case study.(XLSX)  Click here for additional data file

Genes (96): GPR35, STAT1, PITX2, EPS8L3, ITIH3, MUC13, KALRN, S100A6, CDCA3, TMPRSS2, GMDS, HOXB8, SMS, GPA33, FA2H, NR1I2, SPINK1, GALNT14, HR, SRC, GUCY2C, RAI2, TSPAN12, VIL1, NPR1, FERMT1, FUT3, NHERF4, CDH3, MUC1, TMEM45B, DNASE1L2, HNF1A, LITAF, SRM, TNFSF9, TSPAN8, CLDN7, PRR15L, ERN2, MRPS16, AGMAT, CEACAM6, CENPV, USH1C, ACY1, LEF1, GPX2, MYO7B, NOX1, CDX1, FOXA3, CDH17, PRSS3, PPP1R14C, FUT6, SLCO4A1, MDH2, EPHB2, MAP3K11, HERC1, POP7, HEPH, IL22RA1, MYO1B, GUCA2A, CDX2, CFTR, ACOT11, MYO1A, ITPR3, EIF5A2, CCNI2, IMPG1, PTPRH, RNASEH2B, PIP5K1B, CCIN, HNF4A, SCLY, EIF5A, ACSL5, CEACAM5, MUC17, KIRREL2, PRKRA, ADAP1, ELP3, B3GNT3, GATA6, CYP2S1, SNAI3, HSPG2, ANXA11, EPCAM, POF1B
Column: pbio.3000583.s007.xlsx-B-3A_HI100-Unnamed_4
Caption: Tables for gene prioritization case study.Seventeen supplementary tables accompanying S3 File appendices related to the gene prioritization case study.(XLSX)  Click here for additional data file

Genes (97): DLG4, SYP, DCLK2, ENPP5, GRIK3, FNBP1, RNF144A, GPM6B, LRRC4B, LRRN3, ZNF532, FEZ1, CDC50B, TRIM9, PDZD4, GRIK2, SYT11, SPTAN1, NLRP11, TMEM59L, ATP1B2, MRPS14, DAPK2, OGDHL, GFAP, DNER, NEFL, EPCAM, SLC1A3, BCAN, DIDO1, KCNJ10, SCD5, CLDN4, CERS1, NCAM1, MLC1, PCDH9, MEOX2, CDH1, GAP43, STMN3, ESRP2, S100B, EGFR, RACGAP1, SOX8, PRCP, CHL1, SPINT1, F2RL2, CLDN7, DLG1, B3GAT1, APC2, PTN, JAKMIP2, POLK, DTNA, REEP2, CALM1, JUP, ASB1, TSPAN33, ANKRD6, PNMA2, KRT18, SPINT2, TNFRSF1B, TUBB2B, BMP8B, SV2A, RND2, OXSM, SLC25A18, PCMTD1, BAALC, GRIK5, NRCAM, VPS4A, RPL18A, KRT8, AKAP8, PPP2R2B, NLGN3, IL16, DSP, NHSL3, CLIP3, CORO2B, JAM2, RPS29, CLDN3, ADRA1B, JAM3, NBAS, UBXN11
Column: pbio.3000583.s007.xlsx-B-3A_HI100-Unnamed_5
Caption: Tables for gene prioritization case study.Seventeen supplementary tables accompanying S3 File appendices related to the gene prioritization case study.(XLSX)  Click here for additional data file

Genes (97): HR, IL20RB, LGR6, HPCAL1, SH3BP1, ALDH3A1, PERP, HAS3, EYA3, KRT5, IL1RN, LAMC2, KRT18, SERPINB5, GYG1, NACA2, TNS4, ANXA8, FSCN1, L3MBTL2, COL17A1, FAM131C, DSG1, ARHGEF4, RPL14, LAD1, CTNNB1, GOT2, GAS6, S100A2, TRIM29, LAMB3, FRMD6, TRIM7, TCHP, TACSTD2, THBS1, KRT6B, DSC3, DKK2, H3-5, SFN, CDH1, PABPC3, CHRNA1, CRYBG1, KRT19, DSG3, VSNL1, S100A4, PKP2, DSC2, PKP3, KRT6A, S1PR5, CALML3, PKP4, DES, SDC1, MICALL1, FAT2, LYPD3, BTNL8, DUOX1, SHC1, LAMA3, SOX15, DSP, KRT16, TRIM36, EGFR, JUP, SACK1D, ZNF750, ERBB3, KRT17, CSNK1A1L, GNA15, EDARADD, COL6A3, APH1A, CSTA, GJB3, GJB5, DGKA, SACK1B, TP63, ROPN1L, PKP1, COL7A1, FSD1, DUSP7, LAMA1, TAT, AQP3, GJB2, SACK1G
Column: pbio.3000583.s007.xlsx-B-3A_HI100-Unnamed_6
Caption: Tables for gene prioritization case study.Seventeen supplementary tables accompanying S3 File appendices related to the gene prioritization case study.(XLSX)  Click here for additional data file

Genes (99): FXYD2, CDH15, ADH6, CERT1, CDH6, ATP1A1, APBB1IP, GOT1, CDCA4, CDH13, CA2, FAM13A, RBPMS, LRR1, ANXA1, APOC2, SKP1, ENPEP, NRP1, CETP, RGN, BHMT2, RBP5, IFT172, KDM1A, DMGDH, IVNS1ABP, DAB2, HMGA1, EPB41, PDZK1IP1, MITF, ITIH3, ALPK2, CARHSP1, TMEM140, SLC3A1, PALM2AKAP2, PDZK1, KL, CA4, ALG5, KIT, FN1, RAE1, SLC25A37, STARD7, SMPDL3A, CUBN, ESM1, PPP4C, SUMF2, SLC6A12, ACOT11, ARHGAP24, PLXNA4, GNB5, LIN7A, RBP4, CCNF, SERPIND1, UBE2T, CYB5A, MET, MYL12B, FASN, ZWILCH, TNS1, FURIN, STARD8, ARSL, GALNT3, SMARCD2, POC1A, NOX4, PKD2, SEMA5B, SLC4A4, ADH1C, MST1, ALPK1, HYAL1, AARS2, ANXA4, CDC25A, GGTLC2, DIPK2B, CRYAB, STARD4, ANGPTL4, SLC4A7, GALNT6, CTNNB1, PCTP, GPX3, COL23A1, CDH16, ZSWIM1, MST1R
Column: pbio.3000583.s007.xlsx-B-3A_HI100-Unnamed_7
Caption: Tables for gene prioritization case study.Seventeen supplementary tables accompanying S3 File appendices related to the gene prioritization case study.(XLSX)  Click here for additional data file

Genes (96): RAI2, MGAT1, C1orf116, GABARAPL1, TMEM163, TGFBI, ICAM1, TMC5, LITAF, CEACAM8, ERBB2, MTHFD2, CEACAM5, GAS2L1, COL4A2, PIGY, FRMD6, SRF, ATXN1, MRC1, C4BPB, PAX6, PLS1, DHRS7, TMPRSS2, FN1, SOAT1, CTSE, CD55, TCIM, NPTX1, LMO3, HDAC2, MBIP, C16orf89, EPHX3, VAV3, F10, EGFR, NAPSA, HOPX, PON3, CNTNAP3, TYROBP, LGR6, ARHGEF7, TAGLN, COQ6, GCNT2, SMPDL3B, ZMYM4, CCNJL, VSTM2L, C4BPA, LONRF3, TFPI, CEACAM3, CDC42, MAP3K12, LAMP3, RAB27A, ABCC3, MSX1, ANXA11, COL4A4, EPCAM, CEACAM1, CEACAM6, SEC31A, EXPH5, KRT7, FAP, LHX2, MGLL, TREM1, CDH3, GALNT12, TGM2, CLDN23, MUC1, TMC3, LONP1, HOMER1, SLC26A6, TMEM45B, NGEF, RNF149, ESYT3, TAF7L, RPL21, SYTL3, LMO7, MALL, SLFN13, IGFBP3, ERRFI1
Column: pbio.3000583.s007.xlsx-B-3A_HI100-Unnamed_8
Caption: Tables for gene prioritization case study.Seventeen supplementary tables accompanying S3 File appendices related to the gene prioritization case study.(XLSX)  Click here for additional data file

Genes (97): ALDH3A1, XRCC6, COL6A3, B3GNT5, HAS3, KRT5, FANCC, PSMD11, DSC2, DUOX1, CTNNB1, CSTA, KRT6B, PKP3, FANCF, PLP2, DCUN1D5, SGK1, IGF2BP3, KCNH2, SLC2A1, PKP2, PKP4, ULBP2, JUP, BAIAP2L1, DSC3, CLOCK, SNRPA1, TOX3, MARK1, DSG1, GSTP1, PDE8B, FANCG, PGK1, TNC, PDE8A, C1orf74, KRT17, ANXA8, KCNH3, CDC45, TUBA4A, ME1, TTL, SOX17, PLS3, TCF4, MAPK13, RANBP1, SDC1, FANCE, EPAS1, TUBA1C, TCF3, ALG11, PSMD2, SLC4A3, IL1RN, IRF6, RAN, FZD6, SACK1D, TCF12, TRIM29, BMAL2, TCHP, HMGXB4, FANCA, HSPD1, SERPINB5, SNRPG, PERP, COL17A1, PKP1, CCT7, KRT6A, AKR1C2, SFN, ALG2, TACSTD2, TP63, ECE2, FANCD2, DCP1A, PASK, QTMAN, DSP, PIGA, PTPRN, TRIP13, GLT1D1, SCPEP1, FERMT1, MMP12, YWHAG
Column: pbio.3000583.s007.xlsx-B-3A_HI100-Unnamed_9
Caption: Tables for gene prioritization case study.Seventeen supplementary tables accompanying S3 File appendices related to the gene prioritization case study.(XLSX)  Click here for additional data file

Genes (95): PTGS1, PRKACA, PFKFB2, HDAC7, CCNE1, RAB34, PFKFB4, ANAPC2, TOX3, EXOSC10, KLK8, PFKFB3, TOX2, SOX17, ATP2B4, LYST, RPL7, CLDN3, TSNAX, UBASH3B, KLHL14, BIRC2, CLDN1, DNASE2B, PCNP, SHC1, PAX8, KCNH6, GCSH, H3-5, TRUB2, TRUB1, ZNF503, ACBD7, NUAK2, PGAM4, HDAC3, BCAM, UBASH3A, HNRNPA1L2, RBM38, RAI2, WT1, NBPF15, KLK7, ZMYM3, GRAP2, ZNF771, KCNH4, GPRC5B, C1D, KCNH8, KCNK15, UBC, PXDN, PNPT1, ACBD3, SSBP3, PPIA, ZCRB1, ARL13B, SMARCE1, CLDN4, HMGA1, KCNH3, TOX, HPX, NCOR2, PFN1, RPL36A, RPL14, VOPP1, PFKFB1, CNGA3, THY1, HOXB7, PGAM5, PTMA, TOX4, ELK1, MEIS1, DNASE2, XIAP, CLEC2D, ACTG1, ZNG1C, MSLN, NCOR1, E2F5, ATF1, EDARADD, HMGXB4, THAP10, PRKCI, BIRC3
Column: pbio.3000583.s007.xlsx-B-3A_HI100-Unnamed_10
Caption: Tables for gene prioritization case study.Seventeen supplementary tables accompanying S3 File appendices related to the gene prioritization case study.(XLSX)  Click here for additional data file

Genes (95): GIPC1, FERMT1, GIPC3, CDX1, SRC, FBXO5, HNF1A, HERC1, FBXO43, CLDN7, MYO1B, GPA33, PRSS3, WDR91, GATA6, HOXB8, AGMAT, TMEM45B, PKN3, TK1, NR1I2, EYA3, CEACAM5, SRM, CDCA3, RAI2, EPS8L3, TSPAN8, MPST, ITPR3, EIF5A2, CDH3, CDH17, EPHB2, STAT1, GUCY2C, GIPC2, NPR1, SLCO4A1, FA2H, ANXA11, MRPL38, SMS, FOXA3, IL22RA1, TSPAN12, HR, PLEKHG6, PITX2, TNFSF9, DOCK9, CEACAM6, VIL1, RNF43, MYO1D, CCNI2, MUC13, IL1RN, PPP1R1B, EIF5A, LAD1, USH1C, RNF128, RECQL4, PPP1R1C, GPR35, CDX2, ADAP1, PPP1R14C, GUCA2A, CYP2S1, NHERF4, RNF144B, RNF31, MYO1A, PRR15L, MST1R, KALRN, LRATD1, MYO7B, SCLY, CEACAM3, HSPG2, GPX2, ERN2, EPCAM, PTPRH, DNASE1L2, B3GNT3, NPTX1, CEACAM8, ACOT11, FUT3, LITAF, SPINK1
Column: pbio.3000583.s007.xlsx-B-3A_HI100-Unnamed_11
Caption: Tables for gene prioritization case study.Seventeen supplementary tables accompanying S3 File appendices related to the gene prioritization case study.(XLSX)  Click here for additional data file

Genes (95): HOXB5, TOX3, HMGXB4, TLE1, MARCKSL1, PTMA, RHPN1, S1PR3, SSBP3, MED25, PAX8, CNKSR1, SP100, UBQLN4, ZMIZ2, S1PR2, SLC75A1, LZTS2, ABLIM3, ARVCF, ZNF205, THAP3, PTOV1, MITF, STK36, DACT2, STXBP6, NR3C1, RHBDF1, RHBDD1, UMODL1, MECOM, GNAI1, TOX4, WFDC1, CAPS, ZMYM3, RNF4, RAVER1, SLC25A10, WFIKKN1, HOXB8, CREBBP, TBC1D4, IRF2BP2, THAP11, PBRM1, SOX17, SNRPA, RHBDD3, NR4A1, LYPLA2, PATZ1, PRR15, TEAD2, RHBDF2, SLC16A7, CTNNB1, TRAPPC10, TOX2, HCFC1, PLEKHH1, KLHL14, NUS1, RHBDL3, FGF18, ZBTB24, DLX5, SEC23IP, ASRGL1, RAI2, TOX, HES1, NSMCE2, BACH2, SALL1, RHBDL1, SEC16A, RFXANK, WIPF1, HES6, RHBDL2, SMARCE1, UQCC1, WFDC2, RGL3, PARL, TEDC2, RHOA, SIRT6, MSX1, SALL2, BAG1, BRIP1, ORC6
Column: pbio.3000583.s007.xlsx-B-3A_HI100-Unnamed_12
Caption: Tables for gene prioritization case study.Seventeen supplementary tables accompanying S3 File appendices related to the gene prioritization case study.(XLSX)  Click here for additional data file

Genes (100): TBL1XR1, FLT3, PLSCR1, IL7R, ZNF671, ITGA4, IL7, MANBAL, PDCD6, PIK3CG, SRC, CARD8, PHF21A, SATB1, RC3H1, ZNF540, GRB2, ARID1A, EBF1, NCKAP1L, CRK, BTK, BBS9, WDTC1, PRKCB, GATA2, PGAM4, LMO2, RUNX1, KCNAB2, LAMB1, CSF1, PRDM10, CSF1R, PABIR1, CELF1, GAB3, FLI1, PCF11, ABL1, DCLRE1C, FNBP4, PAX5, TAL1, AKT1, NKTR, CDC42, PIK3CD, HHEX, EDARADD, DOCK2, RB1, JAK2, TSSK4, FAM78A, C12orf57, ALKAL1, ETS1, MYC, PLEK, LYZ, PHF6, MDM4, ELF1, ELF3, CYTL1, IKZF1, ZMYM6, DOCK8, CD40LG, RAC2, LYL1, PIK3CB, PABIR2, PIK3CA, ATG5, EDA, PLAC8, P2RY8, ARHGEF6, NUCLEOLIN, RASGRP2, SUPT20H, ZNF169, P2RX1, TP53, ATG16L2, CDK5RAP1, SPN, PIKFYVE, SPI1, RNF24, ERBB2, VAV1, STAT5B, ARID4A, ARHGAP15, CDC14A, EFNA5, NFE2
Column: pbio.3000583.s007.xlsx-C-3A_ST100-Unnamed_1
Caption: Tables for gene prioritization case study.Seventeen supplementary tables accompanying S3 File appendices related to the gene prioritization case study.(XLSX)  Click here for additional data file

Paper: PMC6977717 (part 1 of 2)
